Paper: PMC11088342
Source: Rummagene, which extracts columns of genes from supplementary tables. Genes are given as human symbols even where the study used another organism, and not in the table's order.

Column: mmc1.pdf-4-Unnamed_0
Genes (31): BRCC3, AK6, SQSTM1, PPP2R5C, MRPS23, CHCHD2, HOPX, CD81, DHFR, SNX18, GZMB, EIF4A1, HLA-DRB1, RRM2, NAP1L4, RAD51AP1, UPF2, ZRSR2, NUTF2, SNRNP27, KPNA2, ICAM3, HSPA2, POLA1, PRPSAP1, PPP1CB, CD226, CIP2A, PRKAA1, LANCL2, KYAT3

Column: mmc1.pdf-5-Encoding_Genes
Genes (36): AAGAB, VAMP5, TRAF2, PDE4A, HSPH1, PGD, LEF1, ZWINT, PRPF19, CSDE1, MSTO1, ARF1, CDC23, TNIP1, CD8A, CD47, GIMAP8, HLA-A, TMED5, IDE, IRF2BP2, NIP7, AGFG1, RABL6, ARHGDIA, VAMP8, C17orf75, TRIM38, PFDN5, CNN2, ADO, ITGAL, LAMP1, AKAP13, CPNE1, RNF113A

Column: mmc1.pdf-6-Encoding_Genes
Genes (36): CAMK2D, ITGA4, PARK7, HNRNPA1, RBPJ, GIMAP4, RUNX2, RAB11FIP1, MTFR1L, PEA15, TACC3, SAMSN1, SMC4, HSPB1, USO1, SETD3, GCA, ENO2, DUT, CWC27, SLC1A5, SOD3, CD37, BOD1L1, DEFA1, KPNA6, PLIN3, LYPLAL1, CMTR1, DTL, CD44, LGALS8, MRM3, LDHA, PCIF1, CD9
